Source: Rummagene, which extracts columns of genes from supplementary tables. Genes are given as human symbols even where the study used another organism, and not in the table's order.

Genes (134): ABHD11, ACO2, ACSL5, AGPAT3, AIFM2, AKAP7, AKR1B1, ANXA4, APOBEC3C, ARAP1, ARHGAP4, ARHGAP45, ASB2, ATP6V0E2, BAK1, BATF, BCKDK, CARD10, CBR1, CCDC167, CCND3, CD300A, CD300LB, CD37, CDK18, CHCHD10, CHLSN, COMTD1, CPNE8, CSK, CSRP1, CYTH4, DESI1, DNPH1, DOK2, DTD1, DUSP7, ECHDC3, EHBP1L1, EI24, EPB41L2, ETS2, FBXW4, FERMT3, FIBP, FLOT1, GCHFR, GRINA, HCLS1, HLA-DMA, HOXA10, HOXA5, HOXA7, HOXA9, HTATIP2, IL12RB1, IL15RA, IRAK1, ITGAL, ITGAX, ITGB2, ITPK1, JPH4, KCNMB1, KCTD17, KIF16B, LILRA1, LILRB2, LIPA, LPCAT3, LRP10, LSM4, MED29, MEIS1, MFNG, MTFP1, MVP, NDFIP1, NDUFS2, NUP210, PAK1, PARP3, PARVB, PEA15, PLA2G4A, PLXNB2, PMM1, PNPLA6, POLD4, POLR2E, PPA1, PPP1R18, PPP1R7, PRDX4, PSMF1, PTPA, PTPN1, RAC2, RELL2, RGS10, RHBDF2, RHOBTB2, RINL, RNPEPL1, SDHA, SDHB, SELENOW, SERPINB6, SFXN3, SIGMAR1, SIPA1, SLX9, STK32C, TCTA, TFEB, TGFB1, TICAM1, TMEM38B, TMT1B, TNFRSF1B, TNNI2, TNS3, TOMM40L, TRAP1, TTYH3, UBXN11, UCP2, UNC119, UNC93B1, VDR, VNN1, VSIR, WAS, ZFYVE19
Column: 12863_2022_1099_MOESM4_ESM.xlsx-工作表1-Supplemetary_table_3_The_genes_closely_correlated_with_the_FA_score_R_0_5_in_the_TCGA_database
Caption: FA score (R > = 0.5) in the TCGA and Vizome databases (Supplementary Tables **3**)  Additional file 4: Supplemetary Table 3. The genes closely correlated with the FA score (R>=0.5) in the TCGA database

Genes (37): ABCD1, ACBD4, ACOT1, ACOT13, ACOT2, ACOT7, ACOT9, ACSF2, ACSL5, ALDH7A1, ALOX5AP, CBR1, CBR4, CPT1B, CYP1A2, CYP2C19, CYP2C9, CYP4F11, CYP4F2, DPEP1, ECHS1, ELOVL1, FADS1, GPX1, GPX4, MAPKAPK2, MLYCD, OLAH, PLA2G4A, PPARD, PRKAG2, PTGIS, PTGS1, SCD, SLC22A5, SLC25A1, SLC27A2
Column: 12863_2022_1099_MOESM3_ESM.xlsx-工作表1-Unnamed_1
Caption: 1. Thirty-seven genes were found to be associated with prognosis in AML (Supplementary Table **2**)  Additional file 3: Supplementary Table 2. Thirty-seven genes associated with prognosis in AML

Genes (470): ABCA7, ABHD11, ABI3, ADAM8, ADAP1, ADAP2, ADGRA2, ADGRB1, ADGRE1, ADGRG1, ADGRG6, AGPAT3, AGTRAP, AIFM2, AIFM3, AK1, AKAP7, AKR1B1, ALDH1A1, ALDOC, ALOX5AP, ANKRD9, ANXA5, AP1S3, APOC1, ARHGAP22, ARHGAP4, ARHGEF10L, ATP13A2, ATP6V0A1, ATP6V0E2, BAG3, BASP1, BCL2A1, BCL2L11, BEND4, BEX1, BEX2, BEX3, BLNK, BLVRB, BST2, C19orf38, C1QA, C1QB, C1QC, C1orf162, C1orf54, C2, C5AR1, CA2, CALCRL, CARD16, CASP1, CAVIN2, CAVIN3, CBR1, CCDC88B, CCL23, CCL5, CCND3, CCR1, CCR2, CD109, CD14, CD163, CD180, CD1D, CD300A, CD300C, CD300LB, CD300LF, CD36, CD37, CD4, CD52, CD68, CD74, CD86, CD93, CDA, CDC42EP1, CDC42EP3, CDK18, CEBPB, CES1, CES4A, CGREF1, CHCHD10, CHLSN, CHRDL1, CHST15, CLEC7A, CLIC2, CLU, CMTM5, CNNM1, COL5A1, COMTD1, COTL1, CPM, CPNE3, CPNE8, CPQ, CPVL, CRIP1, CSF2RB, CSRP1, CTSD, CTSH, CTSL, CX3CR1, CXCR2, CYP27A1, CYP7B1, CYTH4, DDIT4, DESI1, DHRS9, DNAJA4, DNPH1, DOCK1, DOK2, DPPA4, DTD1, ECHDC3, EFCC1, EIF1AY, EPB41L2, EPB41L3, EPOR, EPSTI1, ETS2, F12, FBP1, FCER1A, FCER1G, FCGR3A, FCN1, FGD2, FGL2, FGR, FLOT1, FPR1, FTH1, FXYD6, GALM, GASK1B, GATA1, GGT1, GNGT2, GPBAR1, GRINA, GZMB, HCK, HIP1, HK1, HK3, HLA-DMA, HLA-DPA1, HLA-DPB1, HLA-DQB1, HLA-DRA, HLA-DRB1, HLA-DRB5, HLX, HMOX1, HNMT, HNRNPLL, HOXA10, HOXA2, HOXA3, HOXA4, HOXA5, HOXA6, HOXA7, HOXA9, HOXB2, HOXB3, HOXB4, HOXB5, HOXB6, HOXB7, HPSE, HTATIP2, HTR1F, HTR7, HTRA3, IER3, IFI27, IFI27L2, IFI30, IGF2R, IL12RB1, IL12RB2, IL1R2, IL1RN, IL2RA, IRF8, ITGA2B, ITGA7, ITGAL, ITGAM, ITGAX, ITGB2, ITGB3, ITGB7, JAML, JCHAIN, KCNC3, KCNE1, KCNH2, KCNMB1, KCNQ1, KCTD12, KCTD17, KIF16B, KLF4, KLRG1, LAPTM4B, LAT2, LDLR, LDLRAD3, LFNG, LGALS1, LGALS2, LGALS3, LGALS3BP, LILRA1, LILRA2, LILRA3, LILRA5, LILRA6, LILRB1, LILRB2, LILRB3, LILRB4, LIPA, LMNA, LRG1, LRP1, LRRC25, LSP1, LST1, LY6G6F, LY86, MACROH2A2, MAFB, MALL, MANSC1, MARCKS, MBOAT2, MEFV, MEIS1, MFSD2A, MICAL1, MMRN1, MPEG1, MPIG6B, MPP7, MPV17L, MS4A4A, MS4A6A, MT1E, MTFP1, MVP, MX1, MX2, MYCT1, MYO7A, MYOF, NAGA, NCF1, NCF2, NDFIP1, NEURL1, NIBAN2, NINJ1, NINJ2, NKX2-3, NLRP12, NRBP2, NRG4, NRGN, NSMF, NYNRIN, OAS1, OAS2, OASL, OLFML2A, OPTN, PAK1, PARP3, PARVB, PAWR, PBX3, PDK4, PEAR1, PECAM1, PF4, PHACTR3, PHGDH, PI4K2A, PIK3R2, PLA2G4A, PLBD2, PLD3, PLD4, PLEC, PMM1, POU2F2, PPA1, PPBP, PPDPF, PPFIBP2, PPM1M, PRDM16, PRDX4, PRKAR2B, PRKCD, PRR7, PRSS2, PSAT1, PTAFR, PTGS1, PTK2, PTP4A3, RAB27B, RAB31, RAB34, RASGRP4, RASSF4, RBM47, RECK, RELL2, RGS10, RHAG, RHBDF2, RINL, RNASE1, RNASE6, ROBO3, RTL8A, RTL8C, RTN2, RXRA, S100A12, S100A4, S100A6, S100A8, S100A9, SAGE1, SAMHD1, SARM1, SCD, SCHIP1, SCIMP, SCPEP1, SCRN1, SCUBE1, SDSL, SECTM1, SEL1L3, SELP, SELPLG, SERINC2, SERPINB2, SERPINB6, SERPINI2, SFXN3, SGMS2, SH3BP4, SH3TC1, SIGLEC1, SIGLEC12, SIGLEC7, SIGLEC9, SIGMAR1, SIRPB1, SIRPD, SKAP2, SKIDA1, SLA, SLC15A3, SLC29A2, SLC2A5, SLC2A9, SLC37A2, SLC40A1, SLC43A2, SLC46A1, SLC52A3, SLC7A7, SLC8A1, SLC9A9, SLITRK5, SMPDL3A, SNX10, SOCS2, SORT1, SPATS2L, SPINK2, SPINT1, SPINT2, SPRED2, SRC, ST14, ST6GALNAC4, ST8SIA6, STARD8, STX11, SUCLG2, SUSD3, SYTL4, TBC1D12, TCEAL9, TCIRG1, TFEB, TGM2, THBS1, TIMP3, TLDC2, TLR5, TLR8, TMEM121, TMEM144, TMEM14A, TMEM163, TMEM273, TMEM38B, TMT1B, TNFAIP2, TNFRSF1B, TNFSF12, TNFSF12-TNFSF13, TNFSF13, TNNI2, TNS3, TPM1, TREM1, TREML2, TRIB1, TRIM32, TRIP6, TRPM4, TRPS1, TSPAN32, TSPO, TUBA4A, TUBG2, TYMP, UBXN11, UCP2, UGGT2, UNC119, UNC93B1, VCAN, VDR, VENTX, VNN1, VNN2, VSIR, VWA5A, VWF, WDR49, ZBTB38, ZNF334, ZNF385A, ZNF503, ZNF532
Column: 12863_2022_1099_MOESM6_ESM.xlsx-工作表1-Supplementary_table_5_Differentially_expressed_genes_upregulated_in_the_high-risk_group_in_the_TCGA_database
Caption: signature, we analyzed the genes closely correlated with the FA score (R > = 0.**5**)  Additional file 6: SupplementaryTable 5. Differentially expressed genes (upregulated in the high-risk group) inthe TCGA database

Genes (423): ABHD15, ABHD6, ACAT1, ACSF2, ACY3, ADAMTSL4, ADCY7, ADGRA2, ADGRG1, ADGRG5, ADPRH, AFMID, AGPAT3, AHNAK, AIFM2, AIFM3, AK2, AKAP1, AKAP7, AKR7A2, ALDH1B1, ALDH3A2, ANGPT1, ANKEF1, ANKLE1, ANXA4, ARHGAP22, ARHGEF10L, ARL10, ASAP2, ATP13A2, ATP6V0E2, B3GNT8, BCS1L, BLNK, BMP8B, BPNT1, BRI3BP, BST2, C1QA, C2, CACNA2D4, CACNB1, CAD, CALCRL, CAMK1, CAPN5, CBR1, CBX1, CCDC136, CCL23, CCR2, CCR5, CD109, CD180, CD1D, CD276, CD300C, CD300LB, CD36, CD4, CD70, CD79B, CDH23, CDK18, CES1, CFAP263, CGREF1, CHST13, CIBAR1, CIDEB, CIITA, CLCN5, CLSTN2, CNNM1, COA3, COL5A1, COL8A2, CPNE7, CPNE8, CPVL, CSF1R, CSPG4, CTTNBP2NL, CX3CR1, CYFIP1, CYP2U1, CYP4V2, DARS2, DCAF7, DEPP1, DHCR24, DNAJA3, DNMT3B, DOCK1, DPAGT1, DPYSL2, DYNLL1, ECM1, EDA2R, EEF2KMT, EFCC1, EHD2, EHHADH, EMILIN1, ENG, ENPP2, EPB41L2, EPB41L3, ERCC2, ERMP1, EXOSC5, FADS1, FAM124B, FASTKD1, FDXR, FGD2, FGL2, FHL1, FKBP9, FLNB, FLT3, FOXRED2, FUT7, GABBR1, GALK1, GALNT12, GAS6, GASK1B, GIMAP1, GIMAP6, GIMAP8, GLCE, GLIPR1, GNAI1, GNPDA1, GPR162, GPR55, GUCY1A1, HDAC9, HEYL, HIP1, HLA-DPA1, HLA-DRA, HLA-DRB1, HLA-DRB5, HNMT, HOXA10, HOXA3, HOXA5, HOXA6, HOXA7, HOXA9, HOXB2, HOXB3, HOXB4, HOXB5, HOXB6, HOXB7, HPDL, HSPB1, HTATIP2, HTR1F, HTR7, HTRA3, HVCN1, ICMT, IDH1, IGSF10, IL12RB2, IL2RA, INTS3, IPO13, IQSEC2, IRF5, IRF8, ISOC2, ITGA7, ITPRIPL2, JAML, JCAD, JHY, JPH4, KCNC3, KCTD12, KCTD17, KIAA0930, KIF16B, KIF26B, LACTB2, LAT2, LCT, LDAH, LDLRAD2, LDLRAD3, LFNG, LGALS1, LILRA1, LILRB1, LILRB4, LRP11, LRRC20, LRRC63, LY86, MACROH2A2, MAGEF1, MAP3K12, MAP3K6, MAP7, MARVELD1, MCCC2, MEAK7, MEF2C, MEIS1, METTL13, MGST2, MMACHC, MMP15, MMRN1, MON1A, MPEG1, MPV17L, MPZL2, MRM1, MRPL24, MS4A14, MS4A4A, MS4A4E, MS4A6A, MYCBPAP, MYO7A, MYOF, NAGA, NDFIP1, NDRG2, NDUFA8, NEURL1B, NEXN, NFE2L3, NHERF2, NHSL2, NIPAL2, NKX2-3, NLN, NQO1, NR1I2, NR6A1, NRBP2, NRG4, NTHL1, NUDT14, NUDT8, NUP210, NYNRIN, OAS1, OAS2, OLFML2A, OPN3, OPRL1, P2RX7, PALLD, PANK1, PAQR8, PARP1, PARP3, PBX3, PCBD1, PCCA, PCDH12, PCYOX1L, PDE7B, PDGFD, PDK2, PDZD7, PHACTR3, PHETA2, PIEZO2, PLA2G4A, PLD3, PLD4, PLPBP, PNPO, POLR1G, POU2F2, PRDM16, PRDX1, PRDX4, PRICKLE1, PRICKLE4, PRKAR2B, PROM1, PRXL2A, PTER, PTK2, PTK6, PTP4A3, PYCARD, QNG1, RAB27B, RAB34, RAPGEF3, RASSF4, RBFOX2, RBPMS, RECK, RELL2, RHOBTB2, RHPN1, RINL, RIOX2, RIPOR2, RMND5B, RNASE6, RNF170, ROBO3, ROBO4, RPP25, RPP40, RPS6KA4, RUVBL1, RWDD2B, RXFP1, RXRA, S100A16, SACK1G, SAGE1, SAMHD1, SAPCD2, SARM1, SATB2, SCAMP5, SCARB1, SCD5, SCHIP1, SCIMP, SCUBE1, SDSL, SEL1L3, SELPLG, SERPINI2, SFXN3, SH3BP4, SH3TC2, SHTN1, SIGLEC12, SIGMAR1, SIRAL1, SKAP2, SKIDA1, SLC15A2, SLC1A3, SLC25A19, SLC25A20, SLC25A43, SLC27A4, SLC29A3, SLC2A5, SLC2A9, SLC33A2, SLC37A2, SLC38A10, SLC39A14, SLC44A1, SLC46A1, SLC52A3, SLC8A1, SLITRK4, SMIM14, SOCS2, SORBS3, SORT1, SPATS2L, SPECC1, SPINK2, SPINT1, SPON1, ST14, ST8SIA6, STAC3, STK32C, SUCLG2, SYT17, SYTL4, TET1, TFEB, THEM6, TIMMDC1, TIPE2, TJP2, TLR5, TLR7, TLR8, TMEM144, TMEM14A, TMEM229B, TMEM250, TMEM273, TMT1B, TNFSF13B, TNFSF4, TNS3, TONSL, TP53, TPPP3, TRPM4, TTLL1, TUBG2, TYSND1, UBTD2, UQCC2, UST, VCAN, VKORC1L1, VNN1, VWA5A, VWF, WDR49, ZDHHC16, ZFP3, ZNF334, ZNF404, ZNF532, ZNF594
Column: 12863_2022_1099_MOESM7_ESM.xlsx-工作表1-Supplementary_table_6_Differentially_expressed_genes_upregulated_in_the_high-risk_group_in_the_VIZOME_database
Caption: metabolism, including the tricarboxylic acid (TCA) cycle and oxidative phosphorylation, in both databases (Fig. **6**)  Additional file 7: Supplementary Table 6. Differentially expressed genes (upregulated in the high-risk group) inthe VIZOME database

Genes (287): ABHD11, ABHD6, ACAT1, ACBD4, ACLY, ACO2, ACSF2, ACSL5, ADCK1, ADCK2, AGMAT, AHCYL1, AIFM1, AIFM2, AKAP1, AKAP7, AKR1A1, AKR1B1, AKR7A2, ALDH16A1, ANXA4, APEH, APOBEC3C, ARL2, ARMC6, ASPSCR1, ATIC, ATP13A2, ATP5F1D, ATP5MC1, ATP6V0E2, ATPAF1, BCKDK, BST2, CARM1, CBR1, CC2D1A, CCDC167, CCT3, CCT5, CD79B, CDK18, CDK5, CHEK2, CHTF8, CIAO2A, CIITA, CISD1, CISD3, CLPB, COG4, COMTD1, COPS7A, COQ2, COQ9, COX14, COX15, CRYL1, CYBC1, CYP2U1, CZIB, DARS2, DCPS, DDT, DECR1, DESI1, DHRS4, DHRS4L2, DNAAF5, DNAJA3, DNPH1, DPH2, DUSP23, ECE2, ECHS1, EEF2KMT, EI24, EIPR1, ELP4, EML2, ENDOG, ENOX2, ENTREP3, EPB41L2, ERCC2, ERLIN2, EXOSC5, FAM120A, FAR2, FDXR, FH, FIBP, FKBP1A, GALK1, GATD3, GEMIN7, GLUD1, GON7, GPD1L, GSS, GSTP1, HADH, HDAC1, HDDC3, HGH1, HIBADH, HPF1, HSD17B10, HTATIP2, IARS2, IDH3A, IFI35, IPO13, IRF5, ISOC2, JPH4, KCTD17, KDM1B, KHDC1, KHK, KIAA0930, KIF16B, LACTB2, LAMTOR2, LIPA, LMNB2, LPCAT3, LRP11, LRRC20, LSM4, LYPD5, MCCC2, ME2, MEAK7, MEF2C, METTL26, MFNG, MGST2, MICOS13, MON1A, MRPL12, MRPL14, MRPL24, MRPL34, MRPS12, MVB12A, MYCBP, NAXE, NCKIPSD, NDFIP1, NDUFA8, NDUFAF3, NDUFC1, NDUFS2, NDUFS6, NDUFS8, NEK9, NLN, NNT, NUDT14, NUDT8, NUP210, OAS2, PAK1, PAOX, PAQR8, PARK7, PARP1, PARP10, PARP3, PARVB, PCBD1, PCYOX1L, PDCD6, PDE6D, PEPD, PFDN6, PFKL, PHB1, PLA2G4A, PLEKHJ1, PLPBP, PMVK, PNPO, POLA2, POLR2E, POLR3K, POP5, PPA1, PPP1CA, PPP1CC, PPP1R7, PPP5C, PRADC1, PRDX1, PRDX3, PRDX4, PRPF19, PRPSAP1, PSMA4, PSMA5, PSMB5, PSMB8, PSMB9, PSMC5, PSMD4, PSME2, PTPA, PUS1, PUSL1, PYCARD, QDPR, RAB27B, RCC1L, RHOBTB2, RINL, RMND5B, RNASEH2A, RPA1, RPS6KA4, RTP4, RUSC1, RUVBL1, SAMM50, SAPCD2, SCRIB, SDHA, SELENOW, SERPINB6, SERPINI2, SIGMAR1, SIPA1, SLC25A1, SLC25A19, SLC25A22, SLC25A43, SLC27A4, SLC33A2, SLC46A1, SLC68A1, SLX9, SMIM11, SNAPIN, SNRNP25, SPG21, SPINT1, SRM, SSNA1, STK32C, STUB1, SUCLG1, TEX264, TIMMDC1, TMCO4, TMEM144, TMEM218, TMEM229B, TMEM250, TMEM38B, TMEM87B, TMEM97, TMT1B, TNS3, TONSL, TPRN, TRAP1, TRIM44, TTLL12, TXNDC17, TYSND1, UBA1, UBL7, ULBP3, UNC45A, UQCC2, UQCC3, UQCRC1, USP5, VNN1, WDR18, WDR49, WDR77, WNT6, XYLB, YWHAB, ZFYVE19, ZHX3
Column: 12863_2022_1099_MOESM5_ESM.xlsx-工作表1-Supplemetary_table_4_The_genes_closely_correlated_with_the_FA_score_R_0_5_in_the_VIZOME_database
Caption: (R > = 0.5) in the TCGA and Vizome databases (Supplementary Tables 3 and **4**)  Additional file 5: SupplemetaryTable 4. The genes closely correlated with the FA score (R>=0.5) in the VIZOME database

Genes (191): ABCC1, ABCD1, ACAA1, ACAA2, ACACA, ACACB, ACAD10, ACAD11, ACADL, ACADM, ACADS, ACADSB, ACADVL, ACAT1, ACAT2, ACBD4, ACBD5, ACBD6, ACBD7, ACLY, ACOT1, ACOT11, ACOT12, ACOT13, ACOT2, ACOT4, ACOT6, ACOT7, ACOT8, ACOT9, ACOX1, ACOX2, ACOX3, ACOXL, ACSBG1, ACSBG2, ACSF2, ACSF3, ACSL1, ACSL3, ACSL4, ACSL5, ACSL6, ACSM3, ADH1A, ADH1B, ADH1C, ADH4, ADH5, ADH6, ADH7, AKR1C3, ALDH1B1, ALDH2, ALDH3A2, ALDH7A1, ALDH9A1, ALOX12, ALOX12B, ALOX15, ALOX15B, ALOX5, ALOX5AP, ALOXE3, AMACR, AWAT1, BAAT, CBR1, CBR4, CPT1A, CPT1B, CPT1C, CPT2, CRAT, CROT, CYP1A1, CYP1A2, CYP1B1, CYP2A13, CYP2A7, CYP2B6, CYP2C19, CYP2C8, CYP2C9, CYP2D6, CYP2F1, CYP2J2, CYP2U1, CYP4A11, CYP4A22, CYP4B1, CYP4F11, CYP4F12, CYP4F2, CYP4F22, CYP4F3, CYP4F8, CYP8B1, DBI, DECR1, DECR2, DPEP1, DPEP2, DPEP3, ECHS1, EHHADH, ELOVL1, ELOVL2, ELOVL3, ELOVL4, ELOVL5, ELOVL6, ELOVL7, EPHX2, FAAH, FAAH2, FADS1, FADS2, FASN, GCDH, GGT1, GGT5, GPX1, GPX2, GPX4, HACL1, HADH, HADHA, HADHB, HAO2, HPGD, HPGDS, HSD17B12, HSD17B3, HSD17B4, HSD17B8, LTA4H, LTC4S, MAPKAPK2, MCAT, MCEE, MECR, MID1IP1, MLYCD, MMAA, MORC2, NDUFAB1, NUDT19, NUDT7, OLAH, PCCA, PCCB, PCTP, PECR, PHYH, PLA2G4A, PON1, PON2, PON3, PPARD, PPT1, PPT2, PRKAA2, PRKAB2, PRKAG2, PTGDS, PTGES, PTGES2, PTGES3, PTGIS, PTGR1, PTGR2, PTGS1, PTGS2, RXRA, SCD, SCD5, SCP2, SLC22A5, SLC25A1, SLC25A17, SLC25A20, SLC27A2, SLC27A3, TBXAS1, TECR, TECRL, THEM4, THEM5, THRSP, YOD1
Column: 12863_2022_1099_MOESM2_ESM.xlsx-工作表1-Unnamed_1
Caption: was used to explore the prognostic value of fatty acid metabolism-related genes (Supplementary Table **1**)  Additional file 2: Supplementary Table 1. The prognostic value of fatty acid metabolism-related genes

Genes (9): ACBD4, ACOT7, ACSF2, ACSL5, CBR1, CYP4F2, MLYCD, PLA2G4A, SLC25A1
Column: 12863_2022_Article_1099.pdf-0-Gene

Paper: PMC9784255
